Paper: PMC5217318
Source: Rummagene, which extracts columns of genes from supplementary tables. Genes are given as human symbols even where the study used another organism, and not in the table's order.

Column: 12885_2016_3000_MOESM1_ESM.docx-0-Gene
Genes (15): TFE3, ALK, RARA, PDGFB, ERG, PTPRD, ROS1, RET, NTRK1, PDGFRA, BRAF, EWSR1, MAML2, JAK2, BCR

Column: 12885_2016_3000_MOESM1_ESM.docx-0-Gene_1
Genes (15): PDGFRA, BCR, BRAF, NTRK1, PDGFB, PTEN, ALK, ERG, JAK2, TFE3, RET, EWSR1, RARA, ROS1, MAML2
